Paper: PMC11804812
Gene lists read by software from the paper's tables and supplementary files (Rummagene). Names were converted to human gene symbols, whatever the organism studied; row order is not kept.

Column: main.nxml-Table_1-Name
Genes (5): CD14 CD68 IFIH1 RIGI TLR3
